Paper: PMC3475941
Source: Rummagene, which extracts columns of genes from supplementary tables. Genes are given as human symbols even where the study used another organism, and not in the table's order.

Column: hr-2012-3-e19.nxml--Gene
Caption: the common aberration regions and the percentage of penetrance were identified and listed in **Table 3**  Gene list and the per cent penetrance of chromosomal aberration regionsIVNS1ABPIRF2BP2STAT1STK17BFBXL5ACSL1NAMPTPICALMATP8B4SAMSN1LAMP2UGT2B17
Genes (12): UGT2B17, ATP8B4, NAMPT, LAMP2, SAMSN1, FBXL5, STAT1, IRF2BP2, PICALM, STK17B, IVNS1ABP, ACSL1
